Paper: PMC12642200
Source: Rummagene, which extracts columns of genes from supplementary tables. Genes are given as human symbols even where the study used another organism, and not in the table's order.

Column: 40246_2025_831_MOESM1_ESM.docx-0-Gene
Genes (97): ABCA1 ABCB11 ABCG5 ABCG8 ADAM19 ANGPTL3 ANGPTL4 ANGPTL8 ANXA2 APBB1 APCS APOA1 APOA2 APOA4 APOA5 APOC1 APOC2 APOC3 APOH APP BAK1 BDNF CD36 CERT1 CETP CIDEB CNTF CSK CTF1 CTSB CTSD CYP27A1 CYP7A1 DAPK1 FCN2 FN1 GGA1 GGA2 GLA GPIHBP1 GRN GUCY2C HP IL6 IL6ST ITGB1 ITGB5 LCAT LIF LIFR LIPA LIPC LIPG LPA LPL LRP1 LRP2 LRPAP1 MBL2 MYLIP NCEH1 NGF NHERF2 NHERF4 NPC1 NPC2 NTRK1 NTRK2 NTRK3 NTS OSBPL1A OSBPL5 OSM PDZK1 PLCG1 PLG PLTP RTL10 SCARB1 SCARB2 SOAT1 SOAT2 SORCS1 SORT1 STAR STARD3 TG THBS1 TSPO TSPOAP1 VAPA VAPB VDAC1 VDAC2 VDAC3 WFDC2 ZFYVE27
